Paper: PMC8898286
Gene lists read by software from the paper's tables and supplementary files (Rummagene). Names were converted to human gene symbols, whatever the organism studied; row order is not kept.

Column: cir-21-1083_supplementary_data_supp10.xlsx-CRvUT_all_genes_n_770-GeneID; cir-21-1083_supplementary_data_supp10.xlsx-nonCRvUT_all_genes_n_770-GeneID; cir-21-1083_supplementary_data_supp10.xlsx-gene_annotations-Gene; cir-21-1083_supplementary_data_supp16.xlsx-all_genes_n_770-Gene_ID
Caption: Click here for additional data file
Genes (760): A2M, ABCF1, ACVR1C, ADAM12, ADGRE1, ADM, ADORA2A, AKT1, ALDOA, ALDOC, ANGPT1, ANGPT2, ANGPTL4, ANLN, APC, APH1B, API5, APLNR, APOE, APOL6, AQP9, AREG, ARG1, ARG2, ARID1A, ARNT2, ATF3, ATM, AXIN1, AXL, B2M, BAD, BAMBI, BATF3, BAX, BBC3, BBS1, BCAT1, BCL2, BCL2L1, BCL6B, BID, BIRC3, BIRC5, BLK, BLM, BMP2, BNIP3, BNIP3L, BRCA1, BRCA2, BRD3, BRD4, BRIP1, BTLA, C1QA, C1QB, C2, C5, C5AR1, C7, CASP1, CASP3, CASP8, CASP9, CBLC, CCL13, CCL14, CCL18, CCL19, CCL2, CCL20, CCL21, CCL22, CCL4, CCL5, CCL7, CCL8, CCNA1, CCNB1, CCND1, CCND2, CCND3, CCNE1, CCNO, CCR2, CCR4, CCR5, CD14, CD163, CD19, CD1C, CD2, CD209, CD244, CD247, CD27, CD274, CD276, CD28, CD300A, CD36, CD38, CD3D, CD3E, CD3G, CD4, CD40, CD40LG, CD44, CD47, CD48, CD5, CD58, CD6, CD68, CD69, CD7, CD70, CD74, CD79A, CD79B, CD80, CD84, CD86, CD8A, CD8B, CD96, CDC20, CDC25C, CDH1, CDH11, CDH2, CDH5, CDK2, CDK6, CDKN1A, CDKN1C, CDKN2A, CDKN2B, CEACAM3, CEBPB, CENPF, CEP55, CES3, CGAS, CHUK, CLEC14A, CLEC4E, CLEC5A, CLEC7A, CMKLR1, CNTFR, COL11A1, COL11A2, COL17A1, COL4A5, COL5A1, COL6A3, COMP, COXFA4L2, CPA3, CRABP2, CSF1, CSF1R, CSF2, CSF2RB, CSF3, CSF3R, CST2, CTAG1B, CTLA4, CTNNB1, CTSS, CTSW, CX3CL1, CX3CR1, CXCL1, CXCL10, CXCL11, CXCL12, CXCL13, CXCL14, CXCL16, CXCL2, CXCL3, CXCL5, CXCL6, CXCL8, CXCL9, CXCR2, CXCR3, CXCR4, CXCR6, CYBB, DAB2, DDB2, DEFB134, DEPTOR, DIPK2B, DKK1, DLL1, DLL4, DNAJC14, DNMT1, DPP4, DTX3L, DTX4, DUSP1, DUSP2, DUSP5, E2F3, EDN1, EGF, EGFR, EGR1, EIF2AK2, EIF2B4, EIF4EBP1, EIF5AL1, ELOB, ENO1, ENTPD1, EOMES, EPCAM, EPM2AIP1, ERBB2, ERCC3, ERO1A, ESR1, EXO1, EZH2, F2RL1, FADD, FAM124B, FANCA, FAP, FAS, FASLG, FBP1, FCAR, FCGR1A, FCGR2A, FCGR2B, FCGRT, FCN1, FCRL2, FGF13, FGF18, FGF9, FGFR1, FLNB, FLT1, FOSL1, FOXP3, FPR1, FPR3, FSTL3, FUT4, FYN, FZD8, FZD9, G6PD, GAS1, GBP1, GBP2, GBP4, GHR, GIMAP4, GIMAP6, GLI1, GLS, GLUD1, GLUL, GMIP, GNG4, GNLY, GOT1, GOT2, GPC4, GPR160, GPSM3, GUSB, GZMA, GZMB, GZMH, GZMK, GZMM, H2AX, HAVCR2, HCK, HDAC11, HDAC3, HDAC4, HDAC5, HDC, HELLS, HERC6, HES1, HEY1, HIF1A, HK1, HK2, HLA-A, HLA-B, HLA-C, HLA-DMA, HLA-DMB, HLA-DOA, HLA-DOB, HLA-DPA1, HLA-DPB1, HLA-DQA1, HLA-DQA2, HLA-DQB1, HLA-DRA, HLA-DRB1, HLA-DRB5, HLA-E, HLA-F, HMGA1, HMGB1, HNF1A, HRAS, HSD11B1, ICAM1, ICAM2, ICAM3, ICAM5, ICOS, ICOSLG, ID4, IDO1, IER3, IFI16, IFI27, IFI35, IFI6, IFIH1, IFIT1, IFIT2, IFIT3, IFITM1, IFITM2, IFNA1, IFNAR1, IFNG, IFNGR1, IFNGR2, IFT70A, IGF2R, IHH, IKBKB, IKBKG, IL10, IL10RA, IL11, IL11RA, IL12RB2, IL15, IL16, IL17A, IL18, IL18R1, IL1A, IL1B, IL1R2, IL1RN, IL2, IL21R, IL22RA1, IL24, IL2RA, IL2RB, IL2RG, IL32, IL33, IL34, IL4, IL6, IL6R, IL7R, INHBA, IRF1, IRF2, IRF3, IRF4, IRF5, IRF7, IRF8, IRF9, ISG15, ITGA1, ITGA2, ITGA4, ITGA6, ITGAE, ITGAL, ITGAM, ITGAV, ITGAX, ITGB2, ITGB3, ITGB8, ITPK1, JAG1, JAG2, JAK1, JAK2, JAK3, KAT2B, KDR, KIF2C, KIR2DL3, KIR3DL1, KIR3DL2, KIT, KLRB1, KLRD1, KLRK1, KRAS, LAG3, LAIR1, LAMA1, LAMB3, LAMC2, LCK, LDHA, LDHB, LGALS9, LIF, LILRA1, LILRA3, LILRA5, LILRB2, LILRB4, LOXL2, LRRC32, LTB, LTBP1, LY9, LY96, LYZ, MAGEA1, MAGEA12, MAGEA4, MAGEB2, MAGEC1, MAGEC2, MAML2, MAP3K12, MAP3K5, MAP3K7, MAP3K8, MAPK10, MARCO, MELK, MET, MFGE8, MFNG, MGMT, MICA, MICB, MKI67, MLANA, MLH1, MMP1, MMP7, MMP9, MMRN2, MRC1, MRE11, MRPL19, MS4A1, MS4A2, MS4A4A, MS4A6A, MSH2, MSH6, MTOR, MX1, MXI1, MYC, MYCT1, MYD88, NBN, NCAM1, NCR1, NECTIN1, NECTIN2, NEIL1, NF1, NFAM1, NFATC2, NFIL3, NFKB1, NFKB2, NFKBIA, NFKBIE, NGFR, NID2, NKG7, NLRC5, NLRP3, NOD2, NOS2, NOTCH1, NOTCH2, NRAS, NRDE2, NT5E, OAS1, OAS2, OAS3, OASL, OAZ1, OLFML2B, OLR1, OTOA, P2RY13, P4HA1, P4HA2, PALMD, PARP12, PARP4, PARP9, PC, PCK2, PDCD1, PDCD1LG2, PDGFA, PDGFB, PDGFRB, PDK1, PDZK1IP1, PECAM1, PF4, PFKFB3, PFKM, PGPEP1, PIAS4, PIK3CA, PIK3CD, PIK3CG, PIK3R1, PIK3R2, PIK3R5, PKM, PLA1A, PLA2G2A, PLOD2, PMS2, PNOC, POLD1, POLR2A, PPARG, PPARGC1B, PRF1, PRKAA2, PRKACB, PRKCA, PRKX, PRLR, PROM1, PRR5, PSMB10, PSMB5, PSMB8, PSMB9, PSMC4, PTCD2, PTEN, PTGER4, PTGS2, PTPN11, PTPRC, PUM1, PVR, PVRIG, RAD50, RAD51, RAD51C, RASAL1, RASGRF1, RB1, RBL2, RELA, RELB, RELN, REN, RICTOR, RIPK1, RIPK2, RIPK3, RNLS, ROBO4, ROCK1, ROR2, RORC, RPL23, RPL7A, RPS6KB1, RPTOR, RRM2, RSAD2, RUNX3, S100A12, S100A8, S100A9, SAMD9, SAMSN1, SBNO2, SDHA, SELE, SELL, SELP, SERPINA1, SERPINB5, SERPINH1, SF3A1, SFRP1, SFRP4, SFXN1, SGK1, SH2D1A, SHC2, SIGLEC1, SIGLEC5, SIGLEC8, SIRPA, SIRPB2, SLAMF7, SLC11A1, SLC16A1, SLC1A5, SLC2A1, SLC7A5, SMAD5, SMAP1, SNAI1, SNCA, SOCS1, SOX10, SOX11, SOX2, SPIB, SPP1, SPRY4, SREBF1, SRP54, STAT1, STAT2, STAT3, STAT4, STC1, STING1, STK11IP, SYK, TAF3, TAP1, TAP2, TAPBP, TAPBPL, TBC1D10B, TBP, TBX21, TBXAS1, TCF3, TCL1A, TDO2, TFRC, TGFB1, TGFB2, TGFB3, TGFBR1, TGFBR2, THBD, THBS1, THY1, TICAM1, TIE1, TIGIT, TLK2, TLR1, TLR2, TLR3, TLR4, TLR5, TLR7, TLR8, TLR9, TMEM140, TMUB2, TNF, TNFAIP3, TNFAIP6, TNFRSF10B, TNFRSF10C, TNFRSF10D, TNFRSF11A, TNFRSF11B, TNFRSF14, TNFRSF17, TNFRSF18, TNFRSF1A, TNFRSF1B, TNFRSF25, TNFRSF4, TNFRSF8, TNFRSF9, TNFSF10, TNFSF12, TNFSF13, TNFSF13B, TNFSF18, TNFSF4, TNFSF8, TNFSF9, TNKS, TP53, TPI1, TPM1, TRAF1, TRAT1, TREM1, TREM2, TRIM21, TSLP, TWF1, TWIST1, TWIST2, TYMP, TYMS, UBA7, UBB, UBE2C, UBE2T, ULBP2, VCAM1, VCAN, VEGFA, VEGFB, VEGFC, VHL, VSIR, VTCN1, WDR76, WNT10A, WNT11, WNT2, WNT2B, WNT3A, WNT4, WNT5A, WNT5B, WNT7B, ZAP70, ZC3H12A, ZEB1, ZEB2

Column: cir-21-1083_supplementary_data_supp3.xlsx-Sheet1-Antigen
Caption: Click here for additional data file
Genes (20): B2M, CD14, CD163, CD27, CD274, CD276, CD4, CD68, CD8A, FOXP3, HAVCR2, ICOS, IDO1, LAG3, MRC1, NCAM1, PTPRC, S100B, SOX10, TGM2

Column: cir-21-1083_supplementary_data_supp16.xlsx-pathways-interferon_gamma
Caption: Click here for additional data file
Genes (200): ADAR, APOL6, ARID5B, ARL4A, AUTS2, B2M, BANK1, BATF2, BPGM, BST2, BTG1, C1R, C1S, CASP1, CASP3, CASP4, CASP7, CASP8, CCL2, CCL5, CCL7, CD274, CD38, CD40, CD69, CD74, CD86, CDKN1A, CFB, CFH, CIITA, CMKLR1, CMPK2, CMTR1, CSF2RB, CXCL10, CXCL11, CXCL9, DDX60, DHX58, EIF2AK2, EIF4E3, EPSTI1, FAS, FCGR1A, FGL2, FPR1, GBP4, GBP6, GCH1, GPR18, GZMA, HELZ2, HERC6, HIF1A, HLA-A, HLA-B, HLA-DMA, HLA-DQA1, HLA-DRB1, HLA-G, ICAM1, IDO1, IFI27, IFI30, IFI35, IFI44, IFI44L, IFIH1, IFIT1, IFIT2, IFIT3, IFITM2, IFITM3, IFNAR2, IL10RA, IL15, IL15RA, IL18BP, IL2RB, IL4R, IL6, IL7, IRF1, IRF2, IRF4, IRF5, IRF7, IRF8, IRF9, ISG15, ISG20, ISOC1, ITGB7, JAK2, KLRK1, LAP3, LATS2, LCP2, LGALS3BP, LY6E, LYSMD2, MARCHF1, MT2A, MTHFD2, MVP, MX1, MX2, MYD88, NAMPT, NCOA3, NFKB1, NFKBIA, NLRC5, NMI, NOD1, NUP93, OAS2, OAS3, OASL, OGFR, P2RY14, PARP12, PARP14, PDE4B, PELI1, PFKP, PIM1, PLA2G4A, PLSCR1, PML, PNP, PNPT1, PSMA2, PSMA3, PSMB10, PSMB2, PSMB8, PSMB9, PSME1, PSME2, PTGS2, PTPN1, PTPN2, PTPN6, RAPGEF6, RBCK1, RIGI, RIPK1, RIPK2, RNF213, RNF31, RSAD2, RTP4, SAMD9L, SAMHD1, SECTM1, SELP, SERPING1, SLAMF7, SLC25A28, SOCS1, SOCS3, SOD2, SP110, SPPL2A, SRI, SSPN, ST3GAL5, ST8SIA4, STAT1, STAT2, STAT3, STAT4, TAP1, TAPBP, TDRD7, TMT1B, TNFAIP2, TNFAIP3, TNFAIP6, TNFSF10, TOR1B, TRAFD1, TRIM14, TRIM21, TRIM25, TRIM26, TXNIP, UBE2L6, UPP1, USP18, VAMP5, VAMP8, VCAM1, WARS1, XAF1, XCL1, ZBP1, ZNFX1

Column: cir-21-1083_supplementary_data_supp16.xlsx-pathways-interferon_alpha
Caption: Click here for additional data file
Genes (97): ADAR, B2M, BATF2, BST2, C1S, CASP1, CASP8, CCRL2, CD47, CD74, CMPK2, CMTR1, CNP, CSF1, CXCL10, CXCL11, DDX60, DHX58, EIF2AK2, ELF1, EPSTI1, GBP2, GBP4, GMPR, HELZ2, HERC6, HLA-C, IFI27, IFI30, IFI35, IFI44, IFI44L, IFIH1, IFIT2, IFIT3, IFITM1, IFITM2, IFITM3, IL15, IL4R, IL7, IRF1, IRF2, IRF7, IRF9, ISG15, ISG20, LAMP3, LAP3, LGALS3BP, LPAR6, LY6E, MOV10, MVB12A, MX1, NCOA7, NMI, NUB1, OAS1, OASL, OGFR, PARP12, PARP14, PARP9, PLSCR1, PNPT1, PROCR, PSMA3, PSMB8, PSMB9, PSME1, PSME2, RIPK2, RNF31, RSAD2, RTP4, SAMD9, SAMD9L, SELL, SLC25A28, SP110, STAT2, TAP1, TDRD7, TENT5A, TMEM140, TRAFD1, TRIM14, TRIM21, TRIM25, TRIM26, TRIM5, TXNIP, UBA7, UBE2L6, USP18, WARS1

Column: cir-21-1083_supplementary_data_supp16.xlsx-pathways-antigen_presentation
Caption: Click here for additional data file
Genes (100): ARG2, ATF3, B2M, BATF3, BLK, CCL22, CCL4, CCL5, CCR5, CD14, CD19, CD1C, CD27, CD274, CD276, CD38, CD3E, CD4, CD58, CD68, CD74, CD79B, CD80, CD86, CD8A, CMKLR1, CST2, CTLA4, CTSS, CTSW, CXCL1, CXCL10, CXCL11, CXCL12, CXCL9, CXCR6, ELOB, FOXP3, GNLY, GZMA, GZMB, HERC6, HLA-A, HLA-B, HLA-C, HLA-DMA, HLA-DMB, HLA-DOA, HLA-DOB, HLA-DPA1, HLA-DPB1, HLA-DQA1, HLA-DQA2, HLA-DQB1, HLA-DRA, HLA-DRB1, HLA-DRB5, HLA-E, HLA-F, ICAM1, ICAM2, ICAM3, ICOSLG, IDO1, IFNG, IFNGR1, IFNGR2, IL11, IL2, IL33, IL4, IRF1, IRF8, LAG3, LDHA, LDHB, LILRA1, LILRA3, MICA, MS4A1, NKG7, PDCD1, PDCD1LG2, PRF1, PSMB10, PSMB5, PSMB8, PSMB9, SNCA, STAT1, STING1, TAP1, TAP2, TAPBP, TAPBPL, TGFB2, THBD, THBS1, TIGIT, ULBP2

Column: cir-21-1083_supplementary_data_supp16.xlsx-pathways-il2_repsonse
Caption: Click here for additional data file
Genes (199): ABCB1, ADAM19, AGER, AHCY, AHNAK, AHR, ALCAM, AMACR, ANXA4, APLP1, ARL4A, BATF, BATF3, BCL2, BCL2L1, BHLHE40, BMP2, BMPR2, CA2, CAPG, CAPN3, CASP3, CCND2, CCND3, CCNE1, CCR4, CD44, CD48, CD79B, CD81, CD83, CD86, CDC42SE2, CDC6, CDCP1, CDKN1C, CISH, CKAP4, COCH, COL6A1, CSF1, CSF2, CST7, CTLA4, CTSZ, CXCL10, CYFIP1, DCPS, DENND5A, DHRS3, DRC1, ECM1, EEF1AKMT1, EMP1, ENO3, ENPP1, EOMES, ETFBKMT, ETV4, F2RL2, FAH, FGL2, FLT3LG, FURIN, GABARAPL1, GADD45B, GALM, GATA1, GBP4, GLIPR2, GPR65, GPR83, GPX4, GSTO1, GUCY1B1, HIPK2, HK2, HOPX, HUWE1, HYCC2, ICOS, IFITM3, IFNGR1, IGF1R, IGF2R, IKZF2, IKZF4, IL10, IL10RA, IL13, IL18R1, IL1R2, IL2RA, IL2RB, IL33R, IL3RA, IL4R, IRF4, IRF6, IRF8, ITGA6, ITGAE, ITGAV, ITIH5, KLF6, LCLAT1, LIF, LRIG1, LRRC8C, LTB, MAFF, MAP3K8, MAP6, MAPKAPK2, MUC1, MXD1, MYC, MYO1C, MYO1E, NCOA3, NCS1, NDRG1, NFIL3, NFKBIZ, NOP2, NRP1, NT5E, ODC1, P2RX4, P4HA1, PDCD2L, PENK, PHLDA1, PHTF2, PIM1, PLAGL1, PLEC, PLIN2, PLPP1, PLSCR1, PNP, POU2F1, PRAF2, PRKCH, PRNP, PTCH1, PTGER2, PTH1R, PTRH2, PUS1, RABGAP1L, RGS16, RHOB, RHOH, RNH1, RORA, RRAGD, S100A1, SCN9A, SELL, SELP, SERPINB6, SERPINC1, SH3BGRL2, SHE, SLC1A5, SLC29A2, SLC2A3, SLC39A8, SMPDL3A, SNX14, SNX9, SOCS1, SOCS2, SPP1, SPRED2, SPRY4, ST3GAL4, SWAP70, SYNGR2, SYT11, TGM2, TIAM1, TLR7, TNFRSF18, TNFRSF1B, TNFRSF21, TNFRSF4, TNFRSF8, TNFRSF9, TNFSF10, TNFSF11, TRAF1, TTC39B, TWSG1, UCK2, UMPS, WLS, XBP1

Column: cir-21-1083_supplementary_data_supp16.xlsx-pathways-tertiary_lymphoid_structure
Caption: Click here for additional data file
Genes (11): CCL18, CCL19, CCL2, CCL21, CCL4, CCL5, CCL8, CXCL10, CXCL11, CXCL13, CXCL9

Column: cir-21-1083_supplementary_data_supp16.xlsx-pathways-dysfunction
Caption: Click here for additional data file
Genes (5): CTLA4, CXCL13, HAVCR2, LAG3, PDCD1
